Source: Rummagene, which extracts columns of genes from supplementary tables. Genes are given as human symbols even where the study used another organism, and not in the table's order.

Genes (10): CKAP5, MAP2K4, PTPRB, CCNT2, LRP1B, ARID1A, MYC, KMT2A, KDM5B, MAP3K19
Column: cro-0014-0500.nxml-Table_1-Gene

Paper: PMC10862076
